Paper: PMC8500159 (part 2 of 3)
Source: Rummagene, which extracts columns of genes from supplementary tables. Genes are given as human symbols even where the study used another organism, and not in the table's order.

Column: supplementary_table_3_bbab397.xlsx-Target_Gene-Unnamed_3
Genes (1719): ABCA1, ABCB1, ABCB9, ABCC1, ABCE1, ABCG2, ABCG4, ABHD17C, ABL1, ABL2, ABRA, ABRACL, ACLY, ACTB, ACTC1, ACTG1, ACTL6A, ACTR2, ACVR1, ACVR1B, ACVR1C, ACVR2A, ACVR2B, ADA, ADAM10, ADAM12, ADAM17, ADAM9, ADAMTS6, ADAMTS9, ADAR, ADCY6, ADD3, ADGRE5, ADGRL4, ADM, ADORA2A, ADRB1, AGO1, AGO4, AGPAT2, AGTR1, AHR, AKAP12, AKR1B10, AKT1, AKT2, AKT3, ALCAM, ALDH1A1, ALDH3A1, ALDH5A1, ALK, ALOX12, ALOX5, ALPG, ALPK2, AMFR, ANAPC16, ANG, ANGPT2, ANGPTL4, ANKH, ANKRD46, ANLN, ANO1, ANP32A, ANXA1, ANXA2, AP1G1, AP2M1, APAF1, APC, APH1A, API5, APLN, APOBEC3A, APOE, APP, AQP3, AQP4, AR, ARC, ARF4, ARF6, ARFIP1, ARHGAP12, ARHGAP19, ARHGDIA, ARHGEF19, ARID2, ARID3A, ARID4B, ARIH2, ARL15, ARL2, ARL4C, ARL6IP5, ARMC2, ARNT, ARPC3, ARPC5, ARPC5L, ARRB2, ARRDC3, ARTN, ASAP1, ASCL1, ASF1B, ASZ1, ATF1, ATF4, ATF6, ATG12, ATG14, ATG16L1, ATG2B, ATG4A, ATG5, ATG7, ATG9A, ATM, ATP1B1, ATP6AP2, ATP7A, ATP8A1, ATR, ATXN1, AURKA, AURKB, AXIN2, BACE1, BACH1, BACH2, BAG1, BAMBI, BANF1, BAP1, BARD1, BASP1, BAX, BBC3, BCAR1, BCL10, BCL2, BCL2L1, BCL2L10, BCL2L11, BCL2L2, BCL6, BCL7A, BCL9, BCLAF1, BDNF, BIRC5, BMF, BMI1, BMP1, BMP2, BMP4, BMP6, BMP7, BMPR1B, BMPR2, BNIP2, BNIP3, BNIP3L, BRAF, BRAP, BRCA1, BRCA2, BRD3, BRD4, BRPF3, BSG, BTBD3, BTG1, BTG2, BTK, BTRC, BUB1, C11orf65, C3orf18, CA2, CAB39, CACNA1C, CADM1, CALCR, CAMK1D, CAMK2D, CAMK4, CAPRIN1, CARD10, CARD11, CARHSP1, CARM1, CASK, CASP14, CASP3, CASP7, CASP8, CASP9, CASZ1, CAV1, CAV2, CBFB, CBL, CBLL1, CBR4, CBX4, CBX7, CCDC43, CCDC6, CCDC82, CCKBR, CCL1, CCL2, CCL20, CCL3, CCL5, CCN1, CCN2, CCNA2, CCND1, CCND2, CCND3, CCNE1, CCNE2, CCNF, CCNG1, CCNG2, CCNJ, CCNL1, CCNT2, CCR1, CCR6, CCR7, CD151, CD1C, CD22, CD274, CD276, CD28, CD38, CD40, CD40LG, CD44, CD47, CD68, CD80, CD82, CD8A, CD93, CDC14A, CDC25A, CDC25B, CDC25C, CDC27, CDC40, CDC42, CDC7, CDH1, CDH2, CDK1, CDK19, CDK2, CDK2AP1, CDK4, CDK6, CDK7, CDK8, CDK9, CDKN1A, CDKN1B, CDKN1C, CDKN2A, CDKN2B, CDKN2D, CDKN3, CDS2, CDX1, CDX2, CDYL, CEACAM6, CEBPB, CEBPD, CELF2, CENPF, CEP19, CEP41, CEP83, CERS2, CFB, CFH, CFTR, CHD9, CHEK1, CHEK2, CHGA, CHL1, CHORDC1, CHRM1, CHUK, CIAPIN1, CISH, CKAP5, CKB, CLCN3, CLDN1, CLDN2, CLINT1, CLOCK, CLTC, CLU, CMPK1, CNOT6L, COL10A1, COL1A1, COL1A2, COL3A1, COL4A1, COL4A2, COL4A4, COL5A1, COL5A2, COL5A3, COPS5, COPS6, COPS8, CORO1A, COXFA4, CPD, CPEB1, CPEB3, CPEB4, CPM, CPNE3, CREB1, CREB5, CREBZF, CRIM1, CRK, CRKL, CSF1, CSF1R, CSMD1, CSNK1A1, CSNK2A1, CTBP2, CTCF, CTDSP2, CTNNB1, CTNNBIP1, CTNND1, CTSC, CTTN, CUL2, CUL5, CXCL10, CXCL12, CXCL2, CXCL8, CXCR2, CXCR4, CXCR6, CYB5A, CYBB, CYLD, CYP11B2, CYP19A1, CYP2C19, CYP2C8, CYP2C9, CYP2U1, CYP7B1, DAAM2, DAB2, DAB2IP, DAPK1, DAPK3, DAXX, DCBLD2, DCUN1D2, DDAH1, DDC, DDIT4, DDR1, DDX17, DDX6, DEDD, DENND10, DERL1, DET1, DFFA, DHFR, DHX40, DICER1, DIO1, DIRAS3, DKK1, DKK2, DKK3, DLC1, DLG1, DLG5, DLL1, DLL4, DLX5, DMD, DMTF1, DNAJA4, DNAJB11, DNAJC27, DND1, DNM1L, DNMT1, DNMT3A, DNMT3B, DNPEP, DOCK1, DOCK4, DOCK5, DOCK7, DOHH, DPYD, DPYSL2, DRAM1, DTD1, DTL, DUSP1, DUSP10, DUSP2, DUSP4, DVL2, DYRK1A, DYRK2, E2F1, E2F2, E2F3, E2F5, E2F6, ECHS1, ECT2, EDN1, EDNRA, EFEMP1, EFNB2, EGF, EGFL7, EGFR, EGLN1, EGLN3, EGR1, EGR2, EIF2S3, EIF3J, EIF4A1, EIF4A2, EIF4E, ELAVL1, ELMO2, ELN, EOMES, EP300, EPAS1, EPB41L3, EPHA2, EPHA4, EPHB2, EPHB4, EPN2, ERBB2, ERBB3, ERBB4, ERBIN, ERCC1, ERCC3, ERCC4, ERG, ERN1, ERRFI1, ESR1, ETS1, ETS2, ETV1, EXOSC2, EYA4, EZH2, F11R, FADD, FAF1, FAM135A, FAM162A, FAM177A1, FAM199X, FAM3C, FAM91A1, FANCA, FANCM, FAS, FASLG, FASN, FASTK, FBN1, FBXO11, FBXO31, FBXO8, FBXW7, FCGR2B, FEN1, FGA, FGB, FGF11, FGF2, FGF21, FGF7, FGF8, FGF9, FGFR1, FGFR3, FGFRL1, FGG, FH, FLI1, FLOT1, FLT1, FLT3, FMN2, FMNL3, FMOD, FMR1, FN1, FOS, FOSB, FOSL2, FOXA1, FOXA2, FOXC1, FOXF2, FOXJ2, FOXM1, FOXO1, FOXO3, FOXO4, FOXP1, FSCN1, FSTL1, FURIN, FUT4, FXN, FYN, FYRD1, FZD4, FZD6, FZD7, G3BP2, G6PD, GAB2, GABARAPL1, GADD45A, GALC, GALNT16, GALNT7, GAP43, GAS1, GATA2, GATA3, GATA4, GATA6, GATM, GCFC2, GCSAM, GDAP1, GDF5, GDNF, GIT1, GJA1, GLS2, GLUL, GMFB, GNAI1, GNAI2, GOLM1, GOLT1B, GP1BA, GPC1, GPD2, GPM6B, GPR137B, GPR78, GPR85, GPS1, GRB10, GRB2, GRM4, GRN, GSK3B, GSR, H2AX, H3-3A, HAL, HAS2, HAX1, HBP1, HDAC11, HDAC2, HDAC4, HDAC6, HDAC7, HDGF, HECTD2, HELLS, HERC4, HES1, HGF, HGS, HIF1A, HIPK2, HIPK3, HIVEP1, HIVEP2, HK2, HLA-G, HLTF, HMGA1, HMGA2, HMGB1, HMGB2, HMGCR, HMGN5, HMGXB4, HMOX1, HNF4A, HNRNPA2B1, HNRNPD, HNRNPK, HOMEZ, HOXA1, HOXA10, HOXA5, HOXA9, HOXB3, HOXB5, HOXB7, HOXB8, HOXC8, HOXD10, HOXD3, HPGD, HRAS, HRH1, HSF2, HSP90AA1, HSP90B1, HSPA1B, HSPA5, HSPB2, HTATIP2, HTR1B, HTR2C, IARS1, ICAM1, ICOSLG, ID1, ID4, IFIT1, IFNAR1, IFNB1, IFNG, IFNGR1, IFT38, IGF1, IGF1R, IGF2, IGF2BP1, IGFBP1, IGFBP2, IGFBP3, IKBKB, IKBKE, IL10, IL10RA, IL12A, IL12B, IL12RB2, IL13, IL13RA1, IL17RB, IL1A, IL1B, IL1RAPL1, IL2, IL24, IL32, IL34, IL4, IL6, IL6R, IL7, ILF2, ILF3, ILK, IMPDH1, ING4, INO80, INPP5D, INPP5F, INSIG1, INTS6, IRAK1, IRAK2, IRF1, IRF2, IRF4, IRF5, IRS1, IRS2, ISCU, ITCH, ITGA11, ITGA3, ITGA5, ITGA6, ITGAV, ITGB1, ITGB3, ITGB8, ITIH5, ITPR1, JADE1, JAG1, JAK1, JARID2, JCHAIN, JMY, JPH2, JUN, JUNB, KAT2B, KBTBD2, KCNH2, KCNJ2, KDM1A, KDM2A, KDM3A, KDM5B, KDM6B, KDR, KEAP1, KIDINS220, KIF1B, KIF20B, KIF22, KIF23, KIF26B, KIF2A, KIF5B, KIT, KL, KLF11, KLF12, KLF2, KLF4, KLF5, KLHL20, KLHL5, KLK10, KMT5A, KPNA2, KPNB1, KRAS, KRCC1, KREMEN1, KREMEN2, L1CAM, LAMC1, LAMC2, LAMP1, LAMP2, LARP1, LASP1, LATS2, LCOR, LCORL, LDHA, LDHB, LDLR, LDOC1, LEF1, LFNG, LGALS1, LGALS9, LIF, LIFR, LIMK1, LIMS1, LIN28A, LIN28B, LIN7A, LIN7C, LMNB2, LMO2, LNX2, LOX, LOXL2, LOXL4, LPAR1, LPL, LRG1, LRIF1, LRP1, LRP2, LRP6, LRRC4, LRRC59, LRRC8A, LRRFIP1, LTF, LYPLA2, LZTS1, MACC1, MAD2L1, MAFB, MALT1, MAOA, MAP2K1, MAP2K3, MAP2K4, MAP2K6, MAP2K7, MAP3K1, MAP3K10, MAP3K11, MAP3K12, MAP3K14, MAP3K2, MAP3K4, MAP3K5, MAP3K7, MAP3K8, MAP3K9, MAP4K3, MAP4K4, MAP7, MAPK1, MAPK13, MAPK14, MAPK3, MAPK7, MAPK8, MAPK8IP1, MAPK9, MAPRE1, MARCKS, MARCKSL1, MARF1, MASTL, MAT1A, MAT2A, MAT2B, MATR3, MBD2, MBNL1, MBNL2, MBNL3, MCAM, MCL1, MCM10, MCM2, MCM8, MDM2, MDM4, MECOM, MECP2, MEF2A, MEF2C, MEF2D, MEIS1, MEN1, MEOX2, MERTK, MEST, MET, METTL13, METTL3, MFN2, MGMT, MGST2, MIEN1, MIF, MIS12, MITF, MIXL1, MLEC, MLH1, MMD, MMP1, MMP10, MMP11, MMP12, MMP14, MMP15, MMP16, MMP2, MMP24, MMP3, MMP7, MMP9, MN1, MORC3, MPL, MRC1, MRPL18, MRPS27, MSH2, MSH3, MSH6, MSI2, MSLN, MSMO1, MST1, MT-CO2, MT-CYB, MT1M, MTA1, MTA2, MTA3, MTAP, MTDH, MTHFD1, MTHFR, MTMR14, MTNAP1, MTOR, MTSS1, MTUS1, MUC1, MUC4, MXD1, MXI1, MYB, MYBL1, MYC, MYCBP, MYCN, MYD88, MYL9, MYLIP, MYLK, MYO10, MYO1D, MYO5A, MYO6, MYOCD, MYRF, MYT1, MZB1, MZF1, N4BP1, NABP1, NAIP, NAMPT, NANOG, NARS1, NASP, NAV3, NCAN, NCAPG, NCOA1, NCOA3, NCOA6, NCOR2, NCSTN, NDRG1, NDRG2, NDST1, NECTIN1, NEDD9, NEO1, NET1, NEUROG1, NF1, NFAT5, NFATC1, NFATC2IP, NFATC3, NFE2L2, NFIA, NFIB, NFIX, NFKB1, NFKBIA, NFKBIB, NGFR, NIBAN1, NID1, NIPSNAP1, NIT1, NKD1, NKD2, NKIRAS2, NKX3-1, NLK, NLRP3, NMI, NOB1, NOD2, NOS1, NOS3, NOTCH1, NOTCH2, NOTCH3, NOTCH4, NOVA1, NPAS3, NPAS4, NPAT, NPEPL1, NR0B2, NR1H3, NR1I2, NR2C2, NR3C1, NR4A2, NR4A3, NR5A2, NRAS, NRIP1, NRN1, NRP1, NRP2, NSD3, NSUN5, NTF3, NTM, NTRK2, NTRK3, NUDT1, NUMB, OIP5, OLR1, ONECUT2, OPRM1, OSCP1, OSTF1, OSTM1, OTUB1, OTX2, OXTR, P2RX5, P2RX7, PA2G4, PAK1, PAK2, PAK4, PAK5, PALD1, PALS1, PAPPA, PARP1, PARP8, PATZ1, PAX3, PAX6, PAX8, PBRM1, PBX3, PBXIP1, PCBP1, PCDH8, PCDH9, PCGF2, PCNA, PDCD10, PDCD4, PDE4A, PDE4D, PDGFA, PDGFB, PDGFC, PDGFRA, PDGFRB, PDIA3, PDK4, PDLIM5, PDLIM7, PDPN, PDS5B, PEBP1, PER1, PFN1, PGD, PGR, PGRMC1, PHB1, PHC2, PHF14, PHLPP1, PHLPP2, PIAS1, PIAS3, PICALM, PIEZO1, PIGF, PIK3C2B, PIK3CA, PIK3CD, PIK3CG, PIK3R1, PIK3R2, PIK3R3, PIM1, PIN1, PINK1, PITPNC1, PKD1, PKD2, PKIA, PKM, PKN2, PKNOX1, PLAC8, PLAG1, PLAT, PLAU, PLAUR, PLCE1, PLD1, PLD2, PLK1, PLK2, PLOD2, PLOD3, PLS1, PLXNB1, PMAIP1, PMEPA1, PODN, PODXL, POLD1, POLD3, POLE3, POLR3G, POR, POU4F2, POU5F1, PPARA, PPARG, PPARGC1A, PPIC, PPIF, PPM1B, PPM1D, PPM1F, PPM1K, PPP1R13B, PPP1R14C, PPP2R2A, PPP3CA, PRAP1, PRDM1, PRDM4, PRDX3, PRDX6, PRKAA2, PRKAB1, PRKACB, PRKAR1A, PRKCA, PRKCD, PRKCE, PRKCH, PRKG1, PRMT5, PRPF38A, PRRX1, PSAP, PSIP1, PSMD10, PSMD9, PSME3, PTBP1, PTBP2, PTCH1, PTEN, PTGER2, PTGES2, PTGS2, PTK2, PTK2B, PTMS, PTP4A2, PTP4A3, PTPN14, PTPN7, PTPN9, PTPRD, PTPRF, PTPRJ, PTPRN2, PTPRO, PTTG1, PTX3, PUM1, PUM2, PURA, PXDN, PXN, QKI, RAB11FIP1, RAB11FIP2, RAB12, RAB13, RAB14, RAB15, RAB1A, RAB21, RAB22A, RAB23, RAB27A, RAB5A, RAB5B, RAC1, RACGAP1, RAD17, RAD21, RAD51, RAF1, RALA, RAN, RAP1A, RAP1B, RAPGEF2, RAPH1, RARA, RARB, RARG, RASA1, RASGRP1, RASSF2, RASSF8, RAX, RB1, RB1CC1, RBAK, RBBP4, RBL1, RBL2, RBMXL1, RBPMS, RCBTB1, RCOR1, RDX, RECK, REG4, REL, RELA, REPIN1, RERE, REST, RET, REV1, REV3L, RGS17, RGS2, RGS3, RGS5, RHEB, RHO, RHOA, RHOB, RHOC, RHOT1, RHOU, RICTOR, RIGI, RIN2, RNASEL, RND1, RND3, RNF11, RNF123, RNF183, ROBO1, ROBO2, ROCK1, ROCK2, RPA1, RPL11, RPS23, RPS6KA3, RPS6KA4, RPS6KA5, RPS6KB1, RPS7, RPTOR, RRAS2, RREB1, RSRC1, RTKN, RTN4, RUNX1, RUNX2, RUNX3, RXRA, S100A8, S100B, S1PR1, SALL4, SAMHD1, SAP30L, SAPCD2, SART3, SATB1, SATB2, SAV1, SCARB1, SCD, SCN5A, SCRIB, SDC1, SDC4, SDCBP, SECISBP2, SEL1L, SELE, SEMA3A, SEMA4D, SEMA6A, SEMA7A, SENP1, SEPTIN10, SEPTIN7, SERINC5, SERPINB5, SERPINB9, SERPINE1, SERPINF2, SERPINH1, SERPINI1, SET, SETD2, SETDB1, SFPQ, SFRP1, SFRP2, SGMS1, SH3GL2, SH3PXD2A, SHANK2, SHC1, SIAH1, SIAH2, SIGLEC1, SIKE1, SIRPA, SIRT1, SIRT2, SIRT3, SIRT4, SIVA1, SIX1, SKI, SKP2, SLC11A2, SLC15A1, SLC16A2, SLC1A1, SLC22A7, SLC25A5, SLC27A1, SLC2A1, SLC2A3, SLC2A4, SLC31A1, SLC33A1, SLC35F2, SLC45A3, SLC5A5, SLC6A4, SLC6A6, SLC6A8, SLC7A11, SLC7A5, SLC8A1, SLC9A1, SLPI, SMAD1, SMAD2, SMAD3, SMAD4, SMAD5, SMAD7, SMARCA2, SMARCA4, SMARCA5, SMARCB1, SMARCC1, SMARCD1, SMARCD3, SMC1A, SMN1, SMR3B, SMURF1, SNAI1, SNAI2, SNAI3, SNAP25, SNCA, SNCG, SND1, SNX1, SNX6, SOCS1, SOCS2, SOCS3, SOCS4, SOCS6, SOCS7, SOD1, SOD3, SORL1, SOS1, SOX17, SOX2, SOX4, SOX5, SOX6, SOX7, SOX9, SP1, SP3, SP4, SP7, SPARC, SPI1, SPRED1, SPRY1, SPRY2, SPTBN1, SPTLC1, SRC, SRCIN1, SREBF1, SREBF2, SRGAP1, SRGAP2, SRSF1, SSX2IP, ST7L, ST8SIA4, STAT1, STAT3, STAT4, STAT5A, STAT5B, STAT6, STIM1, STK11, STK3, STK4, STMN1, STUB1, STX16, SUFU, SULT1E1, SUZ12, SWAP70, SYCP1, SYK, TAB1, TAB2, TAB3, TAC1, TACC1, TACC3, TAF5L, TAF9B, TAL1, TAP1, TBC1D14, TBC1D2, TBC1D8B, TBC1D9, TBCA, TBK1, TBPL1, TBX21, TBX3, TCEAL1, TCEAL7, TCEAL9, TCF12, TCF21, TCF3, TCF4, TCF7, TCF7L1, TCL1A, TDG, TEK, TERF1, TERT, TET1, TET2, TET3, TEX261, TF, TFAM, TFAP2C, TFCP2, TFDP2, TFEB, TFF2, TFPI, TFRC, TG, TGFA, TGFB1, TGFB2, TGFB3, TGFBI, TGFBR1, TGFBR2, TGFBR3, TGFBRAP1, TGIF1, TGIF2, TGM2, THBS1, THRB, TIAM1, TICAM1, TICAM2, TIMP1, TIMP2, TIMP3, TIRAP, TJP2, TKT, TLE4, TLR2, TLR3, TLR4, TLR7, TM4SF1, TM6SF1, TM9SF3, TMC7, TMED7, TMEM184B, TMEM54, TMEM64, TMEM92, TMEM9B, TMOD3, TNC, TNF, TNFAIP1, TNFAIP3, TNFRSF10A, TNFRSF10B, TNFRSF11A, TNFRSF12A, TNFSF10, TNFSF11, TNFSF12, TNFSF13, TNK2, TNS1, TOM1, TOMM20, TOPORS, TOX, TP53, TP53BP1, TP53BP2, TP53INP1, TP63, TPD52, TPM1, TPM3, TPPP3, TPRG1, TRA2B, TRAF3, TRAF4, TRAF5, TRAF6, TRAF7, TRAK1, TRAPPC2B, TRIB1, TRIB3, TRIM11, TRIM2, TRIM27, TRIM29, TRIM31, TRIM32, TRIM33, TRIM68, TRIM8, TRIP13, TRPS1, TSC1, TSC22D3, TSG101, TSHZ3, TSPAN14, TSPAN6, TSPYL2, TTF1, TTN, TUG1, TUSC2, TWF1, TWF2, TWIST1, TYMS, UBAP1, UBE2A, UBE2C, UBE2F, UBE2I, UBE2N, UBQLN1, UBR5, UBTD2, UCP1, UCP2, UGT2B15, UGT2B17, UHRF1, ULBP2, ULK1, ULK2, UNG, UPF2, UQCRFS1, USF2, USP18, USP4, USP9X, UTRN, UVRAG, VAC14, VAMP2, VAV2, VCAM1, VCAN, VDAC1, VEGFA, VHL, VLDLR, VPS18, VPS35L, VPS4B, VPS51, WASF2, WASF3, WBP1L, WDR37, WDR77, WEE1, WIF1, WNK1, WNK4, WNT1, WNT10B, WNT16, WNT2, WNT3A, WNT4, WNT5A, WWC1, WWP1, XBP1, XIAP, XRCC2, YAP1, YBX3, YES1, YOD1, YWHAG, YWHAZ, YY1, ZBTB10, ZBTB2, ZBTB4, ZEB1, ZEB2, ZFAND4, ZFP36, ZFPM2, ZFX, ZFYVE9, ZHX1, ZHX2, ZIC3, ZMPSTE24, ZNF148, ZNF217, ZNF24, ZNF248, ZNF254, ZNF28, ZNF350, ZNF493, ZNF561, ZNF608, ZNF611, ZNF652, ZNF763, ZNF83, ZNFX1, ZNRD2, ZNRF3, ZYX

Column: supplementary_table_3_bbab397.xlsx-Target_Gene-Unnamed_4
Genes (1698): AACS, ABCA1, ABCB1, ABCB11, ABCB9, ABCC1, ABCC2, ABCC5, ABCE1, ABCG1, ABCG2, ABCG4, ABL1, ABL2, ACAT1, ACKR3, ACSL1, ACSL4, ACTB, ACTC1, ACTG1, ACVR1, ACVR1C, ACVR2B, ADAM10, ADAM12, ADAM17, ADAM19, ADAM9, ADAMTS6, ADAMTS9, ADAR, ADCY6, ADCY9, ADGRA2, ADGRE5, ADGRL4, ADIPOR2, ADM, ADORA2B, AFTPH, AGO1, AGO2, AGO3, AGO4, AGTR1, AHR, AIFM3, AIP, AKR1C2, AKT1, AKT2, AKT3, ALCAM, ALDH1A3, ALDH5A1, ALDOA, ALK, ALOX12, ALPK2, AMOTL1, ANAPC1, ANG, ANGPTL4, ANK2, ANK3, ANLN, ANXA1, ANXA11, ANXA2, AP3B1, AP3M2, APAF1, APC, API5, APOA5, APP, AQP3, AQP4, AR, ARC, ARF4, ARFGEF1, ARG2, ARHGAP5, ARHGDIB, ARHGEF19, ARHGEF25, ARHGEF3, ARID1A, ARID3A, ARID3B, ARIH2, ARL2, ARL5A, ARNT, ARPC5, ARTN, ASAP1, ASCL1, ASF1B, ASPH, ASZ1, ATAT1, ATF2, ATF3, ATF4, ATF6, ATG14, ATG16L1, ATG2B, ATG4A, ATG4B, ATG4C, ATG4D, ATG5, ATG7, ATG9A, ATM, ATP1A2, ATP2A2, ATP6V1B2, ATP8A2, ATR, ATXN1, AURKA, AURKB, AXIN2, AXL, AZIN1, B4GALT1, BACE1, BACH1, BAG1, BAG3, BAG4, BAK1, BANF1, BAP1, BAX, BBC3, BCL11A, BCL2, BCL2L1, BCL2L10, BCL2L11, BCL2L12, BCL2L2, BCL6, BCL7A, BCL9, BCLAF1, BDKRB2, BDNF, BECN1, BGLAP, BIK, BIRC5, BLCAP, BLTP2, BLVRB, BMAL1, BMF, BMI1, BMP1, BMP2, BMP4, BMP7, BMPR1A, BMPR2, BNIP3, BNIP3L, BOD1, BRAF, BRAP, BRCA1, BRCA2, BRD3, BSG, BTG1, BTG2, BTG3, BTK, BTRC, BUB1, C1QTNF9, CAB39, CACNA1C, CACNB3, CADM1, CALCR, CALM3, CALN1, CAMK2D, CAMK4, CAMKK2, CAMTA1, CAND1, CAPNS1, CAPRIN1, CARD10, CARD11, CARM1, CASC3, CASK, CASP14, CASP2, CASP3, CASP7, CASP8, CASP8AP2, CASP9, CASR, CAV1, CBL, CBLL1, CBX4, CBX7, CCBE1, CCDC6, CCDC88A, CCKBR, CCL2, CCL22, CCL26, CCL3, CCL4, CCL5, CCL7, CCN1, CCN2, CCNA1, CCNA2, CCND1, CCND2, CCND3, CCNE1, CCNE2, CCNF, CCNG1, CCNG2, CCNJ, CCNT1, CCNT2, CCR6, CCR7, CD151, CD24, CD274, CD276, CD34, CD40, CD40LG, CD44, CD80, CD8A, CD93, CDC14A, CDC25A, CDC25B, CDC25C, CDC27, CDC34, CDC42, CDC6, CDC7, CDH1, CDH11, CDH2, CDH5, CDK1, CDK16, CDK19, CDK2, CDK3, CDK4, CDK6, CDK8, CDK9, CDKN1A, CDKN1B, CDKN1C, CDKN2A, CDKN2B, CDKN2C, CDKN3, CDX2, CDYL, CEACAM6, CEBPA, CEBPB, CEMIP2, CERS2, CFH, CFTR, CHD1, CHEK1, CHGA, CHL1, CHMP2B, CHRM1, CHUK, CIT, CKB, CLCN3, CLDN1, CLDN10, CLEC5A, CLIC4, CLOCK, CMPK1, CNN3, CNOT6, CNOT6L, CNTFR, COL10A1, COL15A1, COL1A1, COL1A2, COL21A1, COL3A1, COL4A1, COL4A2, COL5A1, COL5A2, COL5A3, COL7A1, COMMD1, COPS6, COPS8, CORO1A, COTL1, COXFA4, CPD, CPEB1, CPEB2, CPEB3, CPEB4, CPM, CPT1A, CREB1, CREB5, CREBRF, CREBZF, CREG1, CRIM1, CRISP2, CRK, CRKL, CROT, CSF1, CSF1R, CSNK2A1, CTBP2, CTCF, CTDNEP1, CTDSP1, CTHRC1, CTNNB1, CTNNBIP1, CTNND1, CUL4A, CUL5, CX3CL1, CX3CR1, CXCL10, CXCL12, CXCL2, CXCL8, CXCR4, CYB5A, CYBB, CYLD, CYP19A1, CYP1B1, CYP2B6, CYP2C19, CYP2C8, CYP2C9, CYP2J2, CYP3A4, CYP4Z1, CYP7A1, DAB2, DAB2IP, DACT3, DAPK1, DAZAP2, DCX, DDAH1, DDB2, DDIT4, DDR1, DDX6, DGUOK, DHFR, DICER1, DIMT1, DIRAS3, DKK1, DKK2, DLL1, DLL4, DLX5, DMAC2L, DMD, DMTF1, DNAJB11, DNMT1, DNMT3A, DNMT3B, DOCK1, DOCK3, DOCK6, DPYD, DR1, DRD1, DRD2, DSC2, DSTYK, DTNB, DUSP1, DUSP2, DUSP4, DVL1, DVL2, DYRK1B, DYRK2, E2F1, E2F2, E2F3, E2F5, E2F6, ECM1, ECT2, EDN1, EDNRA, EED, EEF1A2, EFNA3, EFNB1, EFNB2, EGFL7, EGFR, EGLN3, EGR1, EGR2, EHD2, EID1, EIF3J, EIF4A1, EIF4E, EIF4EBP1, ELAVL1, ELF4, ELK3, ELMO2, ELN, ELOVL1, EMSY, EN2, ENG, ENTPD4, EPAS1, EPB41L3, EPHA4, EPHA5, EPHB1, EPHB2, EPSTI1, ERBB2, ERBB3, ERBB4, ERBIN, ERGIC3, ERRFI1, ESR1, ESRRA, ETS1, ETS2, EWSR1, EYA3, EYA4, EZH2, FABP3, FADD, FAF1, FAM117B, FAM162A, FAM3A, FANCA, FANCG, FANCM, FAS, FASLG, FASN, FBN1, FBXW7, FCGR2B, FERMT2, FGA, FGB, FGF2, FGF20, FGF21, FGF7, FGF8, FGFR1, FGFR3, FGFRL1, FGG, FHIP2B, FHIT, FKBP1B, FKBP5, FLOT1, FLOT2, FMR1, FN1, FNDC3A, FNDC3B, FOS, FOSL1, FOXA1, FOXA2, FOXC1, FOXJ3, FOXM1, FOXN1, FOXN3, FOXO1, FOXO3, FOXO4, FOXP1, FOXP3, FOXQ1, FRAT1, FRAT2, FRS2, FRZB, FSCN1, FSTL1, FTL, FUNDC2, FUT2, FUT4, FUT8, FXN, FYN, FZD3, FZD4, FZD5, FZD7, G6PC1, G6PC3, G6PD, GAB2, GABARAPL1, GABBR2, GABRA3, GADD45A, GALNT10, GALNT14, GALNT4, GALNT7, GAPDH, GAS1, GATA2, GATA3, GATA4, GATA6, GBP2, GCLC, GCLM, GDAP1, GDF5, GDNF, GFRA3, GIT1, GJA1, GLI1, GLI3, GLS, GLUL, GMNN, GNA13, GNAI2, GNAI3, GNG13, GOLM1, GOLPH3, GOLT1A, GP1BA, GPC1, GPC4, GPD1, GPD1L, GPNMB, GPR55, GPR85, GPRC5A, GPS1, GPX2, GRB10, GRB2, GRIA1, GRIA2, GRIA3, GRM7, GRN, GSK3B, GSR, GSTP1, GYS1, H2AC7, H2AX, H3C4, HADHB, HAND2, HAS2, HAX1, HBEGF, HBP1, HCN2, HCN4, HDAC1, HDAC4, HDAC5, HDAC6, HDGF, HECTD2, HELLS, HES1, HIF1A, HIF1AN, HIF3A, HIP1R, HIPK2, HK2, HLA-G, HMBOX1, HMGA1, HMGA2, HMGB1, HMGB2, HMGB3, HMGCR, HMGN2, HMGXB4, HMOX1, HNF1A, HNF1B, HNF4A, HNF4G, HNRNPA1, HNRNPA2B1, HNRNPD, HOXA1, HOXA10, HOXA5, HOXA7, HOXA9, HOXB3, HOXB4, HOXB5, HOXB7, HOXB8, HOXC13, HOXC8, HOXD10, HOXD3, HOXD8, HPGD, HRAS, HSD17B1, HSF2, HSP90AA1, HSP90B1, HSPA1B, HSPA4, HSPA8, HSPD1, HTR1B, IARS1, ICAM1, ID2, IFI27, IFIT1, IFITM1, IFNAR1, IFNB1, IFNG, IGF1, IGF1R, IGF2, IGF2BP1, IGF2BP2, IGF2BP3, IGFBP1, IGFBP2, IGFBP3, IGFBP5, IKBKB, IKBKG, IL10, IL10RA, IL11, IL13, IL13RA1, IL17A, IL18, IL1A, IL1B, IL2, IL23R, IL24, IL25, IL32, IL34, IL6, IL6R, ILF2, ILF3, ILK, IMPA1, IMPDH1, IMPDH2, ING4, ING5, INHBB, INO80, INPP5A, INSR, IQGAP1, IRAK1, IRAK2, IRAK3, IRF1, IRF2, IRF4, IRS1, IRS2, ISCU, ISL1, ITCH, ITGA11, ITGA5, ITGA6, ITGA9, ITGB1, ITGB3, ITGB4, ITGB8, ITIH5, ITPR1, ITSN1, JAG1, JAK1, JAK2, JAK3, JAZF1, JUN, JUND, KAT2B, KCMF1, KCNE1, KCNH1, KCNH2, KCNJ2, KCNQ1, KDM1A, KDM2A, KDM4A, KDM5B, KDM5C, KDR, KEAP1, KHDRBS1, KHSRP, KIF1B, KIF22, KIF2A, KIF5B, KIFC1, KIT, KLB, KLF11, KLF12, KLF13, KLF15, KLF17, KLF2, KLF3, KLF4, KLF5, KLF6, KLHL20, KLK10, KLK6, KMT5A, KPNA4, KPNB1, KRAS, KREMEN2, KRT5, KSR1, L1CAM, LAMC1, LAMC2, LAMP1, LAMP2, LAMTOR5, LARP4, LASP1, LATS2, LCN2, LDHA, LDHB, LDLR, LDLRAP1, LEF1, LEFTY1, LEFTY2, LFNG, LGALS3, LGR4, LGR5, LHCGR, LIF, LIFR, LIMK1, LIN28A, LIN28B, LLGL1, LMO2, LOX, LOXL2, LOXL4, LPAR1, LPIN1, LPL, LPP, LRIG1, LRP1, LRP2, LRP5, LRP6, LRRC32, LSP1, LTF, LZTS1, MACC1, MAD2L1, MAF, MAFB, MAGEA12, MAGEA2, MAGEA3, MAGEA6, MAGI2, MALT1, MAMDC2, MAP1A, MAP2K1, MAP2K3, MAP2K4, MAP2K6, MAP2K7, MAP3K1, MAP3K10, MAP3K11, MAP3K12, MAP3K2, MAP3K4, MAP3K5, MAP3K7, MAP3K8, MAP3K9, MAP4K3, MAP4K4, MAPK1, MAPK11, MAPK14, MAPK3, MAPK7, MAPK8, MAPK8IP1, MAPK9, MAPT, MAT1A, MAT2A, MAT2B, MAX, MAZ, MBD1, MBD2, MCL1, MCM10, MCM2, MCM3, MCRS1, MDM2, MDM4, MECP2, MEF2A, MEF2C, MEF2D, MEIS1, MEN1, MEOX2, MEPE, MERTK, MET, METTL3, MFF, MFN2, MGMT, MIF, MITF, MLH1, MMP1, MMP10, MMP11, MMP13, MMP14, MMP15, MMP16, MMP2, MMP24, MMP3, MMP7, MMP8, MMP9, MN1, MNT, MPL, MPRIP, MRC1, MRE11, MSC, MSH3, MSI1, MSN, MST1, MT-CO1, MT-CO2, MT-ND1, MT2A, MTA1, MTA2, MTDH, MTFP1, MTHFD1, MTHFR, MTOR, MTPN, MTSS1, MUC1, MUC2, MUC4, MXD1, MXI1, MYADM, MYB, MYBL1, MYBL2, MYC, MYCN, MYD88, MYH1, MYH2, MYH4, MYH9, MYL9, MYO10, MYO6, MYOCD, MYT1, MZB1, MZF1, N4BP1, NAA10, NAIF1, NAIP, NAMPT, NANOG, NASP, NAV3, NCAM1, NCOA3, NCOR1, NCOR2, NDRG2, NECTIN4, NEDD4L, NEDD9, NEK2, NEK6, NEO1, NEUROG1, NF1, NF2, NFAT5, NFATC1, NFATC2IP, NFATC3, NFE2L2, NFIA, NFIX, NFKB1, NFKB2, NFKBIA, NFKBIZ, NFYB, NFYC, NGFR, NID1, NKD1, NKD2, NKIRAS2, NKRF, NLK, NLN, NLRC5, NLRP3, NMI, NNAT, NOB1, NOD2, NODAL, NOMO1, NOS1, NOS3, NOTCH1, NOTCH2, NOTCH3, NOTCH4, NOVA1, NOX4, NPAS4, NPC1, NPNT, NPTX1, NR0B2, NR1I2, NR2C2, NR2E1, NR2F2, NR3C1, NR3C2, NR4A2, NR5A2, NRAS, NRF1, NRG1, NRP1, NRP2, NT5C3A, NTN4, NTRK3, NUMB, NUMBL, OIP5, OLFM4, ONECUT2, OPRM1, OSBPL6, OSBPL8, OTUB1, P4HA1, P4HB, PA2G4, PABPC1, PADI2, PAK1, PAK2, PAM, PAPPA, PARP1, PATZ1, PAX3, PAX6, PAX7, PBRM1, PBX2, PBX3, PBXIP1, PCBP1, PCBP2, PCK1, PDCD10, PDCD4, PDE4B, PDE4D, PDGFA, PDGFB, PDGFC, PDGFRA, PDGFRB, PDHA1, PDIA3, PDK1, PDK4, PDLIM5, PDPK1, PDS5B, PEA15, PEBP4, PEG10, PER1, PFKL, PFKP, PGD, PGR, PGRMC1, PHB1, PHLDB2, PHLPP1, PHLPP2, PIAS3, PIEZO1, PIK3C2A, PIK3CA, PIK3CD, PIK3CG, PIK3R1, PIK3R2, PIK3R3, PIKFYVE, PIM1, PIM3, PIN1, PINK1, PITPNC1, PKLR, PKM, PLA2G4B, PLAC8, PLAG1, PLAU, PLAUR, PLCE1, PLD2, PLK1, PLK2, PLXNB1, PLXNC1, PNP, POGK, POLR1H, POLR3G, PON1, POR, POSTN, POU2F2, POU4F2, POU5F1, PPARA, PPARG, PPARGC1A, PPIC, PPM1A, PPM1D, PPM1F, PPM1K, PPP1CC, PPP1R10, PPP1R13B, PPP1R13L, PPP2R2A, PPP2R5A, PPP2R5E, PRAP1, PRDM1, PRDM16, PREX2, PRKAA1, PRKAA2, PRKAB1, PRKCA, PRKCB, PRKCD, PRKCE, PRKCZ, PRKD1, PRKDC, PRKRA, PRMT5, PROM1, PROP1, PRRX1, PRTG, PSAP, PSMD10, PSME3, PTBP1, PTBP2, PTBP3, PTEN, PTGER2, PTGES2, PTGS2, PTHLH, PTK2, PTMA, PTP4A1, PTPN1, PTPN11, PTPN12, PTPN13, PTPN2, PTPN23, PTPN7, PTPN9, PTPRD, PUM2, PURA, PXDN, PXN, QKI, RAB10, RAB11FIP1, RAB14, RAB15, RAB1A, RAB1B, RAB22A, RAB24, RAB27A, RAB34, RAB40C, RAB5A, RAB6B, RAC1, RAD51, RAD52, RAF1, RAN, RAP1A, RAP1B, RAP2A, RAPH1, RARA, RARB, RARG, RASA1, RASGRP1, RASSF1, RASSF2, RASSF5, RAVER2, RAX, RB1, RBMXL1, RBP2, RBPJ, RBPMS, RBX1, RCAN1, RCBTB1, RCC2, RDH10, RDX, RECK, REL, RELA, RELN, REPIN1, REPS2, REST, RET, REV1, REV3L, RFFL, RFX7, RGS17, RGS3, RGS4, RGS5, RHO, RHOA, RHOB, RHOBTB1, RHOC, RHOG, RHOT1, RHOU, RICTOR, RIN2, RMND5A, RNASEL, RNF11, RNF183, RNF2, RNF43, ROBO1, ROCK1, ROCK2, ROR1, RORA, RORC, ROS1, RPIA, RPL11, RPS6KA4, RPS6KA5, RPS6KB1, RRAS, RREB1, RRM2, RSU1, RUNX1, RUNX2, RUNX3, RXRA, S100A1, S100A9, S100B, S1PR1, SACK1F, SALL4, SAPCD2, SART3, SATB2, SAV1, SCAI, SCARB1, SCD, SCO2, SDC1, SDC4, SDHD, SEC24D, SELE, SEMA3A, SEMA4C, SEMA4D, SEMA6A, SEMA7A, SENP1, SEPTIN7, SERPINB5, SERPINB9, SERPINE1, SERPINH1, SET, SETD2, SETDB1, SF3B2, SFPQ, SFRP1, SFRP2, SFRP4, SGMS2, SGPL1, SGPP2, SH3BGRL, SH3GL2, SHC1, SHMT2, SIAH1, SIGLEC1, SIKE1, SIRT1, SIRT2, SIRT3, SIRT4, SIRT6, SIRT7, SIX1, SIX2, SKP2, SLAIN1, SLC11A2, SLC16A1, SLC1A1, SLC1A2, SLC22A7, SLC2A1, SLC2A3, SLC2A4, SLC31A1, SLC40A1, SLC45A3, SLC6A6, SLC6A8, SLC7A1, SLC7A11, SLC7A5, SLC7A6, SLC8A1, SLC9A1, SLCO1B1, SLIT3, SLPI, SMAD2, SMAD3, SMAD4, SMAD5, SMAD7, SMARCA4, SMARCD1, SMC1A, SMN1, SMO, SMOX, SMURF1, SMYD3, SNAI1, SNAI2, SNAI3, SNCA, SNCG, SNIP1, SNX30, SNX6, SOCS1, SOCS2, SOCS3, SOCS4, SOCS5, SOCS6, SOD1, SOD2, SOS1, SOX17, SOX2, SOX4, SOX5, SOX6, SOX7, SOX9, SP1, SP3, SP4, SP7, SPAG5, SPARC, SPHK1, SPI1, SPP1, SPRED1, SPRED2, SPRY1, SPRY2, SPRY3, SPRY4, SPTAN1, SRC, SRCIN1, SREBF1, SREBF2, SRF, SRGAP1, SRGAP2, SRR, SRSF1, SRSF10, SRSF11, SSX2IP, ST14, ST7L, STAG2, STARD13, STAT1, STAT3, STAT4, STAT5A, STAT5B, STAT6, STAU1, STC2, STIM1, STK11, STK3, STK4, STK40, STMN1, STX1A, SUFU, SUZ12, SYCP1, SYK, SYT1, TAB2, TAB3, TAC1, TACC3, TACSTD2, TAGLN2, TAL1, TARBP1, TBCCD1, TBK1, TBPL1, TBR1, TBX19, TBX21, TBXA2R, TCEAL1, TCF3, TCF4, TCF7, TCF7L1, TCL1A, TDG, TEK, TERF2, TERT, TET1, TET2, TET3, TEX261, TFAP2A, TFAP2C, TFDP2, TFEB, TFF1, TFPI, TFPI2, TFRC, TG, TGFA, TGFB1, TGFB2, TGFB3, TGFBI, TGFBR1, TGFBR2, TGFBR3, TGIF2, TH, THBS1, THBS2, THBS4, THRB, THSD7A, TIA1, TIAM1, TICAM1, TIMP1, TIMP2, TIMP3, TJP1, TJP2, TKT, TLE3, TLN2, TLR2, TLR3, TLR4, TLR7, TM4SF1, TMED7, TMEM184B, TMEM64, TMEM88, TMSB4X, TNF, TNFAIP1, TNFAIP3, TNFAIP8, TNFRSF10B, TNFRSF11A, TNFSF10, TNFSF11, TNFSF13B, TNKS2, TNRC6B, TOB2, TOM1, TOP1, TOX, TP53, TP53I11, TP53INP1, TP63, TP73, TPD52, TPD52L2, TRA2B, TRADD, TRAF2, TRAF3, TRAF4, TRAF6, TRAPPC2B, TREM2, TRIB1, TRIB2, TRIB3, TRIM14, TRIM24, TRIM27, TRIM29, TRIM31, TRIM33, TRIM68, TRIM71, TRPS1, TSC1, TSPYL2, TTK, TTN, TUG1, TUSC2, TWF1, TWF2, TWIST1, TWIST2, TXNRD2, TYMS, TYR, UBA2, UBAP1, UBAP2, UBE2A, UBE2F, UBE2I, UBE2Q1, UCP1, UCP2, UHRF1, UHRF2, ULBP2, UNG, USF2, USP18, USP28, USP4, UVRAG, VAC14, VAMP2, VAV2, VCAM1, VDAC1, VDR, VEGFA, VEGFC, VEZT, VGLL4, VIM, VKORC1, VMP1, VPS51, VSIR, VSNL1, WASF2, WASF3, WDR37, WDR4, WDR77, WEE1, WIF1, WNK1, WNT1, WNT10A, WNT10B, WNT3A, WNT4, WNT5A, WNT7A, WT1, WWP1, XBP1, XIAP, XPA, XPO6, XRCC2, XRCC5, XRCC6, XRN2, YAP1, YWHAG, YWHAZ, YY1, ZAP70, ZBTB10, ZBTB18, ZBTB2, ZBTB4, ZBTB7A, ZC3H12A, ZDHHC9, ZEB1, ZEB2, ZFP36, ZFPM2, ZFX, ZHX2, ZMPSTE24, ZNF148, ZNF217, ZNF350, ZNF395, ZNF608, ZNRD2, ZNRF3
